Paper: PMC8017557
Source: Rummagene, which extracts columns of genes from supplementary tables. Genes are given as human symbols even where the study used another organism, and not in the table's order.

Column: Table_9.xlsx-SupplementaryTable9-Unnamed_2
Caption: The pleiotropic genomic regions described above contained about 317 genes (**Supplementary Table 9**)  Genes located within the pleiotropic regions  Click here for additional data file
Genes (296): ACKR5, ACLY, AKAP5, ALOX12B, ALOX15B, ALOXE3, APBB3, ARHGAP23, ARHGEF15, ARL2, ATP1B2, ATP5F1B, ATP6V0A1, AURKB, BATF2, BAZ2A, BORCS6, BRSK1, C19orf85, CAPN1, CASC3, CATSPERH, CAVIN1, CBX1, CCDC106, CCR7, CD14, CD68, CDC6, CDCA5, CDK5RAP3, CHD3, CHRNB1, CHURC1, CNP, CNTROB, COPZ2, COX6B2, COXFA4L2, CSAD, CSF3, CTC1, CYB5D1, DHX58, DNAH2, DNAJC7, DND1, EFNB3, EIF1, EIF4A1, EIF4B, EIF4EBP3, EIF5A, EPS8L1, ESPL1, ESR2, FAU, FIZ1, FKBP10, FNTB, FXR2, GAST, GHDC, GLS2, GPHA2, GPR179, GPS2, GUCY2D, HAP1, HARS1, HARS2, HCRT, HES7, HSD17B6, HSPA2, HSPB9, HSPBP1, IGFBP4, IGFBP6, IK, ISOC2, ITGB7, JUP, KAT2A, KCNAB3, KCNH4, KCTD11, KDM6B, KLHL10, KLHL11, KMT5C, KPNB1, KRABD2, KRT1, KRT10, KRT12, KRT14, KRT15, KRT16, KRT17, KRT18, KRT19, KRT2, KRT20, KRT222, KRT23, KRT24, KRT25, KRT26, KRT27, KRT28, KRT3, KRT31, KRT32, KRT33A, KRT33B, KRT34, KRT35, KRT36, KRT37, KRT39, KRT4, KRT40, KRT5, KRT6A, KRT6B, KRT72, KRT73, KRT74, KRT75, KRT77, KRT78, KRT79, KRT8, KRT82, KRT9, KRTAP1-1, KRTAP3-1, KRTAP3-3, KRTAP4-7, KRTAP9-1, LRP1, LRRC46, MAJIN, MED24, MPDU1, MRPL10, MRPL45, MRPL49, MSL1, MTHFD1, MYG1, MYO1A, NAA38, NAALADL1, NAB2, NACA, NAT14, NDUFA2, NEMP1, NEURL4, NFE2L1, NKIRAS2, NLGN2, NLRP2, NPEPPS, NR1D1, NT5C3B, NXPH4, ODAD4, ODF4, OSBPL7, P3H4, PCDHA13, PCDHA2, PCDHA3, PCDHA4, PCDHAC2, PCDHB1, PCDHGA3, PCDHGA5, PCDHGC3, PER1, PFAS, PFDN5, PLEKHG3, PLSCR3, PNPO, POLR2A, PPP1R12C, PPP1R36, PPP2R5B, PPP6R1, PRIM1, PRR15L, PTGES3, PTPRH, R3HDM2, RAB15, RAB5C, RANGRF, RAPGEFL1, RARA, RARG, RBMS2, RDH13, RDH16, RNF227, RPL26, RPL28, SAC3D1, SAT2, SBK2, SCRN2, SDR9C7, SENP3, SHBG, SHISA7, SHMT2, SKAP1, SLC25A2, SLC25A35, SLC2A4, SLC35A4, SLC35G6, SLC4A9, SLC61A1, SMARCE1, SNX11, SNX15, SOAT2, SOCS7, SOX15, SP2, SP6, SPDYC, SPEM1, SPEM2, SPRYD3, SPRYD4, SPTB, SRA1, SSC5D, STAC3, STAT3, STAT5A, STAT5B, STAT6, SYNE2, SYT5, SYVN1, TAC3, TBKBP1, TBX21, THRA, TM7SF2, TMCO6, TMEM102, TMEM107, TMEM150B, TMEM190, TMEM256, TMEM86B, TMEM88, TNFSF12, TNFSF13, TNK1, TNNI3, TNNT1, TNS2, TNS4, TOP2A, TP53, TRAPPC1, UBE2S, VAMP2, VPS51, WDR55, WIPF2, WRAP53, YBX2, ZBTB1, ZBTB25, ZBTB39, ZBTB4, ZFPL1, ZMAT2, ZNF385C, ZNF524, ZNF579, ZNF580, ZNF581, ZNF628, ZNF740, ZNF784, ZNHIT2
